Paper: PMC9434626
Gene lists read by software from the paper's tables and supplementary files (Rummagene). Names were converted to human gene symbols, whatever the organism studied; row order is not kept.

Column: ao2c03851_si_002.xlsx-string_interactions-node1
Caption: ao2c03851_si_002.xlsx
Genes (43): APC AR ATM BCL2 BRCA1 BRCA2 BRIP1 CCND2 CDH1 CDH13 CDH3 CDK4 CDKN2A CHEK2 CHFR CYP1B1 EFEMP1 ERBB2 ESR1 GSTP1 HOXA5 MDM2 MGMT MLH1 MRE11 MSH2 MSH6 MUTYH NBN NF1 PALB2 PAX5 PAX6 PTEN RAD50 RAD51B RAD51C RAD51D RASSF1 THBS1 TIMP3 TOX3 TP53

Column: ao2c03851_si_002.xlsx-string_interactions-node2
Caption: ao2c03851_si_002.xlsx
Genes (45): ATM BRCA1 BRCA2 BRIP1 CCND2 CDH1 CDH13 CDH3 CDK4 CDKN2A CHEK2 CHFR CYP1B1 EFEMP1 ERBB2 ESR1 GSTP1 MDM2 MGMT MLH1 MRE11 MSH2 MSH6 MUTYH NBN NF1 PALB2 PAX5 PAX6 PRKACB PTEN RAD50 RAD51B RAD51C RAD51D RASSF1 TERF2 THBS1 TIMP3 TOX3 TP53 TWIST1 VHL WT1 XRCC2
